Paper: PMC2731763
Gene lists read by software from the paper's tables and supplementary files (Rummagene). Names were converted to human gene symbols, whatever the organism studied; row order is not kept.

Column: 1471-2199-10-81.nxml--Gene
Genes (7): NPR2, ADD3, ATP1A1, NPPA, CYP17A1, SLC14A2, ACSM3
